Paper: PMC7448285
Source: Rummagene, which extracts columns of genes from supplementary tables. Genes are given as human symbols even where the study used another organism, and not in the table's order.

Column: mBio.02028-20-st001.xlsx-Rab11a-GFP_IP-Unnamed_3
Genes (1105): MAU2, MT2A, RTN3, AKAP8, RPL30, RBMXL1, MYH1, HARS2, CENPE, ZWILCH, SVIL, YKT6, RPS3A, MT1X, MIOS, RGPD2, H1-4, KRT71, OLFML3, NPM1, LAMC2, ARHGEF28, LMNB1, LDHC, RPS24, KRT28, H2AC14, RIC8A, HNRNPA1L2, NEFL, ABCF2, RPS18, FBL, KRT6A, RAB11B, DDX21, ZNF605, LRRFIP2, STAT3, CDK20, FGFR4, RPS4Y2, UGDH, DOCK7, ARF5, ACTR2, HNRNPUL1, YTHDF3, RPS29, RAB14, SFN, RBBP7, RPL32, H2BC11, CCT7, MON2, DERA, SLC30A7, MYL6B, ATP6V1A, ACACA, RPS13, H2AC25, FLNB, RPL18A, NBEAL1, MYO9B, RPL13, CDK18, HNRNPDL, TRIO, WDR6, CRIP2, RUVBL1, ZNF22, BZW2, FARSA, RPL11, MAP3K5, MYO1C, RC3H1, ARPC5L, LRRFIP1, EXOC5, CLU, HSP90AB1, PRKAR2B, RBM47, HNRNPAB, ILF3, RPL24, C11orf98, DDX17, CSE1L, ACTN1, ENY2, PFKL, MYL1, EPPK1, CAMK2G, ECPAS, SQLE, PSME1, CASC3, RPL4, LDHA, XPOT, CILK1, PRSS2, PRMT5, IBTK, PCNT, H2BC26, EIF3E, PPP2R1B, CLTC, CAPZA1, RPL9, RFC2, YES1, RPLP2, H1-2, U2AF1, CCT6B, POTEJ, RPS14, TAOK2, RPL15, MTOR, KIF21A, SAR1A, MX2, SHROOM4, TRAPPC3, CIAO1, RBM26, MATR3, PKM, TUBG2, KRT20, H2AC21, YBX1, EXOC3, RAB11A, MYH14, VPS13D, H2AC4, ZFP36L1, H2BC1, PTBP3, ACTG2, CAAP1, RAB5A, FRMPD3, PABPC3, MAK, RPL38, ZKSCAN1, DNAJB6, KRT33B, RAF1, RPL37, NOP56, ANXA2, HSPA1B, U2AF1L4, SCAF4, PRSS1, H2BC4, PABPC4, G3BP2, LAMB3, GAS2L3, FAM114A2, TUBA4B, UBE2NL, PGAM1, SFPQ, CAND1, LRCH1, YWHAQ, MDH2, RPL23A, RAN, HNRNPCL2, RPL13A, SEC61A2, H1-6, H2BC9, MYH7, TPM3, RPL36, SERPINH1, SEC16A, CCT5, BYSL, KIF27, LUC7L3, SRSF3, RPL5, H2AC18, LMNA, ARPC2, ATXN2L, RAB28, TUBB3, UBA5, RIOK1, TOX3, KRT31, PHGDH, SEH1L, IGF2BP3, RPL36AL, VPS16, CNBP, CDK17, MSI2, FLII, KRT38, PFKM, YWHAE, CIP2A, CFL1, MSI1, DYNC1I2, TM9SF2, LARP1B, NUDT21, RECQL4, GLUD2, RTCB, KRT12, MYH10, KRT74, YBX2, PARP12, POLR2B, HNRNPK, TEP1, H4C1, KRT16, EFHD2, PPIA, TPM1, RAB5B, AP2B1, KRT26, ACTG1, DDX39A, RHEB, DOCK8, PRRC2C, RPS27L, RPL39, H2AZ1, RAB35, RPL7, YWHAB, RAB25, RAB13, RTN4, MGA, DHCR7, MAGOH, TF, KIF7, YY1, TNPO2, MAGOHB, ENO3, RAB5C, FLG, ARFGEF1, HNRNPR, FGR, RPL10L, SKP1, HCK, RAB15, TECR, NAA35, KRT32, HNRNPF, MAP3K15, GSN, MERTK, EIF4G1, YWHAZ, REEP4, UPF1, PGK1, OAS2, CEP290, RPL6, HSPH1, UBR4, KHDRBS1, DDX19A, MYO5B, MARK3, RAB7A, ENO1, PDCD6, TUBG1, RPL8, H2AC6, RPL34, H2BC13, SPRR2G, FANCD2, ZFP1, XPO1, KRT76, RGPD5, MPRIP, H2BC12L, ARPC3, MT1E, STRBP, ZNF814, SACK1H, ATM, ARL1, RPS28, MACROH2A1, SNRPD3, ACTR1B, EIF4A3, FKBP5, VPS51, ACTR1A, DYM, TUBGCP2, VPS52, PTBP1, DCD, EEF2, KRT2, CROCC, HOXB6, RPS2, H2BC3, NOP16, KRT85, KARS1, NR2F2, H3C15, NUMA1, ZNF510, AKAP17A, YWHAH, RPL28, TGM5, RPS19, AGO4, KIF20A, H2AC12, SAMD4B, CLASP1, EWSR1, DLG5, MYL6, FAM120C, ARPC1A, PSMC5, XPO7, PPCDC, USP24, CEP135, RPS3, TUBB4B, LDHB, RBBP4, SHROOM3, RSRC1, ADAR, PFKP, RTRAF, FNBP1L, MYH8, H2AC11, RPS4X, COG4, CAV1, DNAJA1, B3GALT6, TARDBP, ELOC, ADSL, ATXN10, XPO6, HNRNPH1, NDEL1, VPS11, UBB, H1-5, H1-1, STAU2, FBLL1, HNRNPA2B1, XPO4, BOK, STAU1, RPP25L, UBC, CIAO2B, CDC42BPG, SCYL2, MYH6, SMN1, RNF126, NUP205, XPO5, LCK, THADA, ATL3, P4HA2, MT1G, PEG10, RPS9, KRT17, PLEKHH2, C4A, DDX3Y, GOLGA4, RAB18, PPP1CC, ZNF41, NUP188, HNRNPCL1, RBMS2, RPS15, GOT2, RBM14, ACSL3, FXR2, NOP58, ERC2, LSM12, FUBP1, RHOA, ARF4, PRKAG2, TUBB, YTHDC2, MYO1G, MYO1F, EDC4, SMC1A, PPP2R1A, JUP, COG1, FGFR2, TMPO, ZNF593, TTC39A, SCAF8, TUBAL3, PABPC5, COPB1, DIMT1, KRT7, COPG2, CCT6A, UCK1, TUBGCP5, TRIP11, HNRNPL, PSMC6, RRP12, ENO2, PKLR, TMED9, CAPZA2, TADA2B, CEP192, RPS27A, CCT4, CRYBG1, MYH3, ACACB, KRT10, FANCI, BAG6, UACA, PPP6C, DDX6, CLASP2, CALU, USO1, GIGYF2, H2AC20, H2BC12, ATP5F1B, MYH13, KNTC1, DNAJA2, ANXA1, KIF21B, PRKAA1, EXOC8, DNAJB11, FYN, BLK, RPS6, PCYT1B, WDR59, H2BC21, SRSF2, CTPS1, RBMXL3, CDK14, ABCE1, RGPD3, AHR, AP3D1, RAB8A, ILF2, MACROH2A2, SLC35A1, TUBB2A, PGK2, PRKAG1, ACAA1, H2AJ, ZNF773, TAGLN2, RPS26, USP9X, PPP1CA, MYO1B, RIOX1, LARP1, RPL18, CDK12, AGO3, YWHAG, UBA52, TMOD3, NDE1, RACK1, TMEM33, RAB11FIP1, CALM3, CDK5, RPL27, MAT1A, PRPF19, BTBD2, DSG1, DDB1, TUBGCP3, MYH7B, DCTN1, ATR, CAPRIN1, CPSF7, KRT35, SIPA1L1, TUBA3E, SEC61A1, RACGAP1, CLIP1, SSB, EIF4A1, ALB, CDK4, RAI14, MYH11, RPS27, NAV2, ITIH4, H2BC14, SEC13, U2SURP, A1CF, MYL4, NCBP1, LOXL3, LRRC45, H2BC15, CIT, RAB8B, TCP1, OCA2, ATRX, PSMD8, ODF2, NEFM, CLTCL1, ALYREF, ERC1, RPL27A, DHX15, GOLGB1, HNRNPD, CAPZB, KRT9, TUBA3D, ACTB, HNRNPA0, PKP3, CFL2, CDK2, MTHFD1, HEATR1, PCBP1, PSMB2, H3C1, DDX19B, PKP2, PRPH, LDHAL6A, LYN, BRD7, FANCG, TUBA1C, MYH9, FLG2, ZNF543, PLEC, RUNDC1, POLR2H, MLST8, PABPC1L, CFI, EFHD1, DYNC1LI2, ARHGAP21, RPL31, H2AC7, MYO5A, PRDX1, KPLCE, KRT5, ARPC4, RPS10, IDH2, MTCL2, LUC7L, CNOT10, NR2F1, MACF1, MYO1E, BICC1, LIMA1, KIFC3, PCBP3, HOXA7, CHTOP, PCBP2, CCT8, FAM120A, FLNA, KIF14, RPLP1, RBM39, MYH2, TOP3B, ACTR3, HNRNPU, FUBP3, UCK2, ZC3HAV1, RPL29, RPSA, KRT13, TES, H1-0, IDH1, LYAR, RPL21, RPS23, OSBPL3, AGO2, RPS25, PCYT1A, H2AC1, TXN, TNPO1, COPA, RPL26, PSMC2, BUD23, KIF13B, KRT14, HRNR, DNAJC13, TUBGCP6, GAPDH, MAT2A, CCAR2, PDIA3, PGAM2, KRT8, YIPF5, INTS2, PPP1R12A, H3-3A, RFC5, MYCBP2, CEP250, VPS13C, HNRNPH2, SYNCRIP, RPL37A, TNRC6A, LGMN, USP9Y, MOV10, CTPS2, HSPD1, H2BC5, MYL12A, TUBA1A, HSPA4, SPECC1L, MYL12B, EPM2AIP1, SNRPN, TRAP1, TUBB2B, ACTBL2, ACTR3B, RPL22L1, IPO9, PTCD1, CNOT1, ARHGEF2, PRRC2A, DYNLL1, RDH10, RPS4Y1, EIF3L, TUBGCP4, KRT1, EIF4E, MROH1, NHSL3, NUP93, CCT2, SPTBN1, ZNF599, KIF1C, CAMK2B, AHNAK, PRKACA, PI4KA, LRCH3, LAP3, H1-10, MTPAP, ACTN4, ERVW-1, ZNF326, RBMX, PDLIM7, SDAD1, MARK1, DDX1, RFC1, IPO5, HSP90B1, DDX52, PRDX2, MAP7, CDK15, EXOC4, PSMC4, GLUD1, DCLK1, IQCB1, CDK6, SF3B1, UBL4A, DDX20, ARAF, CALML3, DOCK6, RPL10, STAT1, KIF1A, HSPA6, SPRR2D, EEFSEC, RGPD4, ESRP1, DHX57, RPS16, RPS17, DNM2, MYBBP1A, THRAP3, XPNPEP3, UTP15, ACTA1, SERBP1, SHFL, IPO13, RPS12, TRANK1, CEP170, UTP20, SF3B3, RGPD8, PSPC1, C4B, TNNC2, EEF1A1, ZC3H7A, H3-5, GK2, SPRR2F, KPRP, CDK9, H2BC18, TARBP1, ARPC5, AKAP9, PDS5A, KRT37, ZNF594, CHERP, CAPN1, CAD, DBN1, DYNLL2, KRT27, CSNK1A1L, ARL6IP1, TUBB6, H3-4, CYFIP1, PLIN2, SRSF8, MACC1, TRIM56, KIF15, CARD10, SAMD9L, KRT73, SNU13, NONO, VIM, MZT1, RPS5, PABPC1, SPRR2B, FGFR3, NUCLEOLIN, CCT3, TRIM27, DHX30, VPS13A, TSLIG3A, GIPC1, RPL3L, IGF2, DDX3X, RFC3, FKRP, RPL35A, PSMD2, HNRNPA3, RPS20, EVI5, MTCL1, TRA2B, KIF23, GK, RC3H2, ZKSCAN7, RPL36A, KALRN, DES, GAR1, CSNK1A1, RELCH, CDK1, YBX3, NR2F6, APC2, GEMIN5, MT1M, WDR24, BRAF, DHX36, AP1M2, RPS8, ZSWIM8, MTCL3, MX1, H2AX, HOOK2, KRT25, LMO7, EIF2S3, LSM14A, TSLIG3B, GCN1, CCN1, RPL3, MAEL, H1-3, COPB2, RPLP0, NIPBL, ARPC1B, BZW1, HPX, PSME3, RICTOR, NAMPT, CEP131, ZW10, PHLDB2, LTN1, EIF2S3B, MYO5C, PTPN14, BAX, TBK1, AGO1, SPRR2A, ZNF132, KRT18, KRT4, RPL12, RHOC, TUBB1, RBM8A, CAMK2D, HSPA1L, RBM46, HSPA8, CAMK2A, SEC22B, USP10, RPL14, RPL7A, NCKAP1, MARK2, COPG1, SNRPB, RAB3GAP2, MYH4, ZFP42, NEU1, PRKACB, H2AZ2, YTHDF1, RAB10, CDK3, ACTC1, SACK1B, EIF2B4, WDR77, PGAM4, TKT, P4HB, HNRNPM, KRT24, RPL19, HNRNPCL3, RPS15A, MYO1D, FMR1, TUBB8, HELZ2, HNRNPA1, KRT36, HSPA2, PABPC4L, CEP55, EIF4A2, RSAD2, ERH, TMOD2, RGPD1, KDELR1, EIF3I, DNM1L, PHF5A, HNRNPC, CPTP, YTHDF2, PUM1, RPL17, PCBP4, TM9SF3, MSH2, SPRR2E, PKP4, GOLGA3, SNRPD2, TUBB8B, ATP5F1A, RBM27, RPL10A, DNAJC9, SHOC2, FAU, SMC3, UMPS, KRT6C, PRKAR2A, RHOB, CRYAB, DHX9, RPL26L1, NUFIP2, SRSF7, TNRC6B, PICALM, DSP, LUZP1, CDK16, LRRC59, MYL9, TTK, FXR1, PUM2, HSP90AA1, CNOT9, IGF2BP1, SRSF12, IPO7, LAMA3, FGFR1, ELAVL1, MYO1A, ARCN1, UBE2N, TNPO3, LMNB2, MYO3B, KRT19, KRT222, ACTA2, UNC45A, RPS11, DYNC1LI1, EEF1A2, USP43, LUC7L2, CDK13, ZNF391, KRT80, HSPA5, TUBA4A, PPP1CB, CCDC59, PURB, TUBB4A, RPL22, FHIP2B, PSME2, KDELR2, HARS1, U2AF2, MYO6, DYNC1H1, CKAP5, TPI1, RBMXL2, CSDE1, KIF1B, YY2, POLR2A, RAD51, DDX39B, IGF2BP2, ZNF568, REEP3, TPM4, INA, PDE4DIP, RPS7, TRAPPC5, G3BP1, ECM1, SRP72, DDX5, MMS19, KHSRP, INTS7, H2BC17, SRSF10, KPNB1, CDC42BPB, RNF213, RPL35, FASN, MCM7, VAT1, ZNF527, RPL23, PRSS3, GIPC2, SHROOM2, NOM1, SPTAN1, OXSR1, GK3
